Paper: PMC11233589
Source: Rummagene, which extracts columns of genes from supplementary tables. Genes are given as human symbols even where the study used another organism, and not in the table's order.

Column: 41467_2024_50051_MOESM4_ESM.xlsx-Supp_Data_1a-Unnamed_33; 41467_2024_50051_MOESM4_ESM.xlsx-Supp_Data_1b-Unnamed_33
Genes (6): KRT9 KRT2 CSN1S1 KRT1 ALB KRT10
